Paper: PMC11997516
Source: Rummagene, which extracts columns of genes from supplementary tables. Genes are given as human symbols even where the study used another organism, and not in the table's order.

Column: main.nxml-Table_1-Target_base_position
Genes (9): C3, C4A, C5, C6, C7, C9, SEMA4D, SUPT20H, TWF1
